Paper: PMC11180634
Source: Rummagene, which extracts columns of genes from supplementary tables. Genes are given as human symbols even where the study used another organism, and not in the table's order.

Column: 216_2024_5321_MOESM1_ESM.pdf-1-C4
Genes (9): BBS9 C12orf57 C5 C6 C7 C9 PLAC8 SUPT20H TBL1XR1
